Paper: PMC11081868
Source: Rummagene, which extracts columns of genes from supplementary tables. Genes are given as human symbols even where the study used another organism, and not in the table's order.

Column: mmc1.pdf-0-Protein_name; mmc2.pdf-18-Protein_name
Genes (7): BSG, COCH, DSC2, HLA-C, NKTR, P4HB, PVR

Column: mmc2.pdf-4-4
Genes (6): CCL11, CCL2, CCL3, CCL4, CCL7, CXCL1

Column: mmc2.pdf-4-D
Genes (5): CCL11, CCL2, CCL3, CCL4, CXCL1
